Paper: PMC7655657
Gene lists read by software from the paper's tables and supplementary files (Rummagene). Names were converted to human gene symbols, whatever the organism studied; row order is not kept.

Column: Data_Sheet_1.docx-0-Quantitative_PCR
Caption: 7I are presented as min to max with all points. Size similarity of simBOs (**Supplementary Figures 2B, S3B, S6A,B**)  Click here for additional data file
Genes (18): GRIN1 RBFOX3 TH TEAD1 PAX6 YAP1 SOX2 GRIN2B EN1 MAP2 SYN1 S100B DCX RPL7 TEAD2 MCM5 CDC20 TUBB3
